Paper: PMC7226589
Source: Rummagene, which extracts columns of genes from supplementary tables. Genes are given as human symbols even where the study used another organism, and not in the table's order.

Column: cancers-12-00939.nxml--Code
Caption: and 10 control rats were prepared for SWATH-MS analysis and biomarker abundances were compared. **Table 3**  Abundances of candidate biomarkers of tumor cell invasiveness in the spleens of rats with M5-T1 tumors relative to the spleens of control ratsACADLACONACTN4ANXA2ANXA5ATPOBAFDPYL2EDF1EMAL2FKB1AGSHRH2AJH31HYOU1ICALIF6LMNALUZP1MOESMYH10NCAM1NDKBNDRG1OPLAPA1B2PHBPRDX3RLA0RTCBS10A4SEPT2STABPTBCATBG1TCTPTYB10UB2V2UGGG1
Genes (21): EDF1, H2AJ, ATP5PO, PRDX3, NME2, NDRG1, MYH10, TBCA, NCAM1, ACTN4, ACADL, HYOU1, TPT1, OPLAH, PHB1, ANXA5, BANF1, ANXA2, LMNA, RTCB, LUZP1
